Source: Rummagene, which extracts columns of genes from supplementary tables. Genes are given as human symbols even where the study used another organism, and not in the table's order.

Genes (6): ISG15 GAPDH ACE IFIT1 IFIT2 ACE2
Column: main.nxml--Gene
Caption: comparative 2−ΔΔCt method as previously described. The sequences of the primers are shown in **Table 3**  Sequences of primers used for RT-PCRACEACE2PEDV-NISG15ISG54ISG56GAPDH

Paper: PMC10761916
